Source: Rummagene, which extracts columns of genes from supplementary tables. Genes are given as human symbols even where the study used another organism, and not in the table's order.

Genes (1083): MRPL13, DCP1B, CRYBG3, HACE1, ARMCX5, RNFT1, SEH1L, NLRC3, PAQR3, NUS1, ZBTB11, THOC2, TMTC3, FYCO1, RAN, IFT25, COG5, LYRM2, TNKS, PIGF, TSLIG3A, CDH26, DMXL1, C15orf61, THUMPD1, SMC3, MRPL42, APPL1, TIMM21, GNL2, MOB1B, CLPX, C1orf174, ADPRM, CDK8, GPR137B, SLC39A10, FIGNL1, ERI2, PLPP6, ASCC3, PHTF2, TIMM17A, MED17, MIS12, ATP10D, SEC23B, TMF1, BRWD1, HSF2, ZCCHC7, ZFP3, SLC30A1, GABPB2, SNX5, ARL14EP, FANCF, SLC30A5, FUNDC1, NAA16, ZNF184, MRPS35, MCTS1, NUP107, SLC22A5, SETD6, TMEM50B, FDX1, ENOPH1, ZNF12, MAK16, PRKD3, VAMP4, CEP20, TTF2, USP1, TRUB1, MRS2, CKAP2, SRSF7, GIMAP6, DONSON, PUS7, PTGR3, KIFBP, RPRD1A, MALT1, BBX, CUL5, UBE2Q2, TMEM243, HACD3, DFFB, UQCRC2, SGO2, BBS10, G2E3, ABHD10, ATF7IP, CCT6A, EIF3J, DYNC1I2, CSE1L, DHFR2, KLHL42, NAA30, CEP290, ANKRD46, TLR7, CASP6, H2AJ, TOMM5, CEBPG, AK3, ZNF30, ATP6V0A2, USP24, ZNF571, GTPBP8, CCDC43, RANBP6, TTC27, FUBP3, TOGARAM1, ZNF432, SAR1B, TTC39B, QTRT2, ITGAV, SLC35E1, GOLGA8N, ACTR6, USP12, PFAS, SHLD2, CSPP1, UCHL3, MOCS2, DNAJC9, SH3YL1, MAP4K3, UGDH, SLAIN2, CDK2AP1, SLC16A7, TRAPPC13, CCDC112, SSB, EEF1E1, MCFD2, IDH3A, ZNF518B, AGPAT5, ABRAXAS1, GIN1, OXR1, SLC38A9, MRPL15, TMEM116, CRYZL1, ALMS1, FBXL17, MSMO1, GNPDA2, NUP155, OTUD6B, SRP72, NMT2, ZNF236, DPY19L4, MFSD8, RIOK2, ATE1, EHBP1, RPS6KC1, NRIP1, VDAC1, ZBTB38, LCORL, POLI, POGK, CMTR2, ZNF529, SRSF11, SGPP1, PDCD2, RBBP7, ZBTB41, TSPAN3, GNPNAT1, NCK1, FNIP2, MORC2, TIA1, NXPE3, TMEM161B, HIBCH, FBXO5, KLHL20, ECI2, DTD2, MZT1, PAK1IP1, RRP15, DERL1, TAF11, OTUD4, SNX2, TCAIM, PPP1CC, PPP4R3B, TYW3, ICE2, UTP4, PKD2, PSMG4, WASL, NUP133, DDX52, NIPSNAP2, EVI5, GRPEL2, BCAP29, C17orf58, LDAH, PKIA, ZNF431, SLFN12, LACC1, TBCE, CHD9, POLR2K, ATF1, PDHA1, FKBP1B, CTSO, PDHX, SPIN4, IARS1, CETN2, TCEAL8, COA5, BRI3BP, ZHX1, TSHZ1, PEX7, GOLT1B, GIMAP1, DSTN, CCDC14, MAN1C1, PHF10, RNF6, GGPS1, ANKMY2, ANAPC7, ZNF573, MAGEH1, SRD5A1, PPM1K, TMEM126A, EIF2AK3, MPHOSPH10, TSEN15, SERINC5, BRD3OS, OBI1, KBTBD8, UBE2I, TMEM263, LARP4, PRELID3B, SPIN1, DRAM2, TPD52, CCDC6, PRKACB, COX18, SLC18B1, DNAAF2, TMEM38B, APP, PAIP1, NR2C1, TMEM87B, PTER, TFAM, GOPC, HPRT1, BAG5, CASD1, HAUS6, HTATSF1, GLOD4, EME1, PRPF39, HAUS3, VPS13A, ZMYND11, HEATR1, MCEE, ZCCHC8, PDIK1L, FAM220A, SUCLG2, ZNF25, NOP58, NDC1, TIGAR, TRMT61B, RBAK, MPL, LDLRAD4, CEP57, MRPL50, METTL5, SMYD2, GPALPP1, FBXO21, ARHGAP5, BLTP3A, HSPA9, SDR39U1, MLLT3, NDUFA8, PRKRA, COX20, ALG13, GSPT2, WDSUB1, TAF2, SEC63, ACADM, NDUFA5, ATIC, IQCB1, FANCI, RFK, KANK1, POLR1B, TNS3, RFX7, TIPIN, KIAA1143, SRPRB, NCBP2, INTS7, ZFP64, KDM2B, ZNF304, EEA1, BTBD3, PARP11, TRIM44, CBR4, INPP5F, PHF20, PAXBP1, PIGK, CDC16, PEBP1, ADAM28, CPNE8, SMIM20, FCF1, CDC27, LRPPRC, PSMG1, RPL22L1, C5orf24, ZNF567, BMPR2, MRPL32, PAICS, SLC35A3, CCDC59, NARS1, SMARCE1, FTSJ1, MTHFD1, CLCC1, GRSF1, ZRANB2, GIMAP7, VPS36, CCNA2, CRTAM, TSC22D1, TTC14, CD36, LTV1, SNRPA1, TRIM61, NUDT19, METTL18, MAPK9, MIGA1, TDG, SKA2, RUFY1, BTF3L4, DCUN1D4, SLC35D1, TMEM68, ZNF75A, RNGTT, PPM1L, GLTP, DCK, MINPP1, TRMT13, EOGT, PDP1, UVSSA, SUPT7L, SMAD7, PM20D2, ZNF22, TOX, TRIM52, TRIM24, NXT2, ZNF195, ROCK2, TRIM59, ITPR1, RAD17, DIMT1, SLC25A32, TBC1D31, TOMM20, GNB5, STYX, CDC14A, RAD50, INTS13, ELP2, CDC5L, MAD2L1, MACF1, GDPD1, REV1, SMIM30, BUB3, MCUR1, TMPO, MFSD6, LIN52, COPS8, ZBTB24, MRPS23, GMNN, MAP4K5, ECHDC1, MTHFD2L, NUSAP1, RMDN1, MRPL19, ZFYVE26, KLHL27, ZNF91, ABCD3, PYROXD1, SETDB2, TMEM14A, UTP18, CUL2, TRNT1, TAF5, TRAT1, SUCLA2, MRPL9, SIRT1, HIKESHI, PTRH2, CLASP2, TC2N, PTPRN2, TMEM184C, UFSP2, SMARCA5, ACTL6A, CDKN2AIP, MAPK6, NAF1, CCDC90B, NUP37, AIMP1, MDFIC, UBE2E2, UCHL5, DUS4L, GCLC, MTO1, ZC3H8, AIRIM, XPA, DYRK2, MRPS27, DIPK1A, ZNF260, ZNF140, NOL11, SLAIN1, ZNF562, GNPTAB, ZFP62, TRIM14, TPM1, DTWD1, ADCY9, FAM117B, EED, LRIG1, CMPK1, THAP1, EPRS1, WWP1, PHC3, REEP3, RWDD3, ACVR1, LYSET, PAXIP1, TBC1D9, SLC35B4, MPHOSPH9, BDP1, DERA, PBDC1, ATXN3, PGGT1B, TSPYL4, CCDC66, ATG14, CDC23, NIPSNAP3A, EID2, FKBP3, C8orf76, PSMD14, CEP78, STK39, SETD7, GON7, AMMECR1, RBM12B, GPR180, ZNF146, TRIAP1, REXO2, WDR47, EIF5B, TCF12, SLC25A36, PDS5A, MTERF3, MRPS31, FEM1B, RPA1, GP5, TMEM69, CTDSPL2, TXNDC15, LACTB2, PCNA, RFC5, UBE2V2, UBAP2, ARMC1, IDE, UROD, DROSHA, SHQ1, FOXK1, TMX3, HPF1, IGIP, ANKRD50, DNAJC21, STARD7, DDHD2, NKAPD1, XPOT, ULK2, CKS2, ZBTB3, WDR11, TASP1, EIF1AX, ZBTB26, ACAT1, TBC1D24, GORAB, ZNF420, TMX1, LCMT2, NAPEPLD, ZZZ3, INPP4B, PRIMPOL, TRMT11, TBCCD1, BAG4, SREK1, SKP2, UPF3A, CCT4, IRF2BP2, JRKL, CERS6, COMMD2, MTR, FPGT, ZNF302, ATR, ABCB10, PAPLN, FBXL4, EIF2A, ASF1A, DNMT1, SEPHS1, RRN3, PPIL3, NUDT15, ZNF559, NAA15, PRMT6, IMMP1L, PLEKHA1, PREPL, RIOK1, RPS7, NBPF20, HAUS1, DDX10, AMIGO2, RWDD1, TEFM, LYRM4, ZYG11B, CPOX, NSMAF, RECK, PRDX4, USPL1, HBS1L, ATP11C, ACYP1, PURA, COG6, ABRAXAS2, ZNF141, EIF2S1, MSH2, ZNF644, CEP120, CDC14B, STRBP, PCYOX1, CGRRF1, LMBRD2, B3GALNT2, TRAK2, TIMM23B, TMEM106B, TULP4, CAMK2D, RABGAP1L, NOC3L, SHPRH, SCD5, IMPACT, HPS3, ZMYM1, ARHGAP21, IFT74, LUC7L3, CISD2, SLC5A3, RCN2, N4BP2, KCTD18, SETMAR, RBBP6, CDYL, GTF2H3, OPN3, PRMT3, UBA5, TMEM128, ALG5, SLFN11, CCDC50, SLC35B3, RWDD4, NLK, CDCA7, OLA1, UMAD1, KIF2A, BOLA3, KLHL7, SEPSECS, PER2, TRMT10C, ZNF623, CRLS1, UPF3B, CMSS1, MRTFB, TRAF5, CAPN2, ALKBH8, MAGOHB, RBBP8, RPL31, ZWINT, BET1, SOCS4, TENT5A, ZNF451, AIDA, VEGFA, SACS, GEMIN2, TPGS2, SYNJ2, COMMD8, APOOL, MREG, MOSPD1, MANEA, LARP1B, YPEL2, NUP160, ARMCX6, MEX3C, POLE3, KRABD4, SLC39A6, FUT8, ZFAND1, CLCN3, HELQ, AGPS, ADO, NAP1L1, NUDT9, RSL1D1, EXOSC2, KIFAP3, SNX4, UPRT, ARV1, EXOSC6, FBXO45, NKX3-1, TOMM70, JMJD1C, THEM4, PPA1, NUCKS1, MTPAP, DCUN1D5, CEP85L, SMC2, ARL1, TAF3, MRPS30, RFC4, MGME1, ATG4C, COQ5, HYLS1, CAND1, AASDHPPT, RLIG1, PRPS2, SOCS5, DNAJC2, IDH1, NHLRC2, TIGD2, CFAP97, WDR36, TASOR2, GART, MRE11, RBM41, MRM2, AK6, MBNL3, RTCA, TIMM9, ZNF789, ZNF721, CCDC88C, SPTSSA, ZNF92, DAAM1, CPSF3, LEO1, RECQL, DOCK7, ZWILCH, MED7, SCML1, PIK3C2A, AGA, UBE2E3, LIN7C, ZNF605, NUP35, ZNF600, TMEM135, CYFIP1, MTIF2, LRBA, VTA1, GTF3C6, FRA10AC1, ZCCHC10, CYCS, CAMK2N1, ZNF23, ALG8, C12orf75, KMT2A, SEPTIN10, ZNF320, ZNF268, TFB2M, MRPL3, RINT1, C17orf75, RYK, HBEGF, C5orf22, TBC1D5, OFD1, SREK1IP1, HMGN3, TGDS, CCNYL1, ZNF264, SLC25A33, PPIL1, DENR, RCAN3, ATPAF1, HMG20A, SLC26A2, MRPL57, ETFDH, SLC38A6, C10orf88, DNAJC24, ZNF664, MIEF1, FASTKD3, ZNF383, ZNF326, ABCE1, WDR3, ANKLE2, SCOC, ITGB3BP, DENND4C, INTS2, LYRM7, KRR1, SNAPC3, MSANTD2, TMA16, SLC16A1, SCARB2, MTX3, ZNF565, SNRPD1, CASP8AP2, NUP88, PLEKHA3, ACBD5, NAE1, TUBGCP3, GOLPH3L, CEP44, ALDH3A2, TATDN1, GABPA, NDUFAF4, SRFBP1, CFAP36, HEATR3, ESF1, NMD3, PRIM1, TSLIG3B, RACGAP1, RIOX2, AEBP2, ADSL, ABRACL, ZNF180, ALG2, AKAP11, KCTD12, EBAG9, HACD2, RGCC, PLA2G12A, ANAPC4, TFB1M, SPART, SMIM15, MTRES1, HNRNPR, CNIH1, HIPK2, COPS4, ISOC1, ZNF770, MYB, SLC25A13, ICE1, MRPL1, MFHAS1, CETN3, C1QBP, SOX4, SUGT1, DNAJC10, ZNHIT3, NEMF, TADA1, FAM3C, SYNCRIP, CAAP1, NEK4, CCDC71L, NOP14, FAM162A, MRPL39, SCRN3, CSTF3, ZNF367, DBF4, PDIA6, TMTC4, E2F6, YAE1, HCFC2, ZNF518A, COX11, LYPLAL1, SRSF6, YEATS4, ERCC6L2, SAV1, PPP3CC, G3BP1, ZBTB1, SMC5, UBA2, CLN5, NNT, UHRF2, IBTK, FBXO8, HDHD2, SRSF10, TXNDC9, GXYLT1, TBCK, CPEB3, ANAPC10, BORCS7, GFM2, MRPS9, GET1, PHYH, C2orf42, KIN, GSPT1, AGGF1, NUP43, FBXO3, ANO6, EXOSC8, FASTKD1, ALDH5A1, THAP2, RBM18, TBC1D4, HIBADH, CHD6, BRCC3, UFM1, BZW2, PWP1, MIER3, FAM241A, BCL11B, CDK5R1, IFT80, ORC5, PABIR2, SESN3, DHX29, RNF170, IPO7, SNX30, PEX1, PNMA1, CWC27, PRPSAP2, WDR43, SMC4, CARNMT1, LSM5, NIT2, COMMD10, ANKRD13C, TMEM267, PMS1, TCEAL4, TUBE1, PIBF1, HCCS, AGK, NUDT16, HLTF, GTF3C3, NUDCD2, RXYLT1, ZNF468, CCDC91, LIPT1, UFL1, EID2B, CCT2, ITM2A, POLR3B, NPEPL1, RCBTB1, PON2, MBLAC2, METAP2, NCEH1, ZNHIT6, LYAR, CCNJ, TMEM14B, POP5, RBL1, DUSP7, PGRMC2, TCERG1, EIF3M, USO1, NRAS, WDR75, AMMECR1L, SLC33A1, FSAF1, MTMR2, SMIM13, C9orf78, TNRC6A, COX16, PSMA2, TMCC1, ATAD2, AKAP7, EIF2AK4, CIAPIN1, PRAG1, ACBD3, SKIC3, HMGB1, SART3
Column: mmc7.xlsx-GeneClusters-Burn_GC1

Genes (282): GRK2, RHBDD2, HMG20B, TSR3, ICAM1, FAM193B, WBP2, DENND3, SAMD1, SCAMP4, ARID5A, BTG2, LTBP4, DGCR2, FFAR2, VTI1B, ADAM8, KDM6B, POR, FBXL6, RASGRP2, ST6GALNAC4, SLC2A3, MFNG, HLA-B, GSDMD, CRK, DCTD, SENP2, MAN2C1, TBXA2R, PXN, GSN, CSNK2A1, AKR7A2, FOSL2, METRNL, CENPT, TREM1, GRK6, ERGIC1, RAPGEF1, MYO9B, STK11, BAG6, GNB2, ZBTB17, POLRMT, TLE3, ACP1, ZMYM6, MXD3, KLF6, ZBTB7A, CXCR1, IGF1R, ATP2C2, IL1RN, HLA-E, ATP6V0A1, SRSF3, SOS2, ANPEP, USF2, CRTC1, HELZ2, ATG13, PLIN4, EML3, RHOT2, TNFRSF10C, FUT7, GOLGA2, EXOC5, ZNF316, GK, EHMT2, DNPH1, SZRD1, ARRB2, COMT, GLYCTK, SOD3, DHX34, TRAPPC2L, PLPP5, MBD6, CBS, COL9A2, CDK16, FAM20C, ZFPL1, PPP4C, SECTM1, RXRB, PNPLA2, DGAT2, VDR, ZMYND15, STK40, MEF2D, SUSD3, ARAP3, LRP10, EXOSC3, BBLN, SLC38A10, MAPK1, RAB2A, GMIP, FIBCD1, GRK5, KLHL22, NDUFV1, MAPK8IP2, GABARAPL1, LTBR, CITED2, RARA, PARP10, DYNC1H1, ZBTB22, FAXDC2, SF3A3, TAPBP, BRD4, SOCS3, PPP1R15A, LMBR1L, HRH2, INSL3, ABCF2, MBOAT7, UBE2H, TP53I11, CCDC92, FKBP8, ZER1, RAD23A, LCP1, TOR4A, TFCP2, UNC13D, NCAPH2, PPP1R12C, GLUL, RRBP1, SBNO2, TMEM204, RAB24, MLLT1, ZMAT3, TSEN34, PREX1, NCOR2, CSNK1D, ZNF224, LMTK2, RIPOR3, IRF1, FBRS, XPNPEP1, ECE1, LILRA5, NR1H2, DPP9, ARFGAP1, PGS1, SSC5D, HMGA1, GPR137, FES, NBEAL2, CFAP65, TRIM25, TSC22D4, EPOR, FURIN, ZNF398, H2AX, ATP5MG, ABTB1, ZNF687, MED16, STAT3, COX6A1, PDE4A, PSMF1, MYL9, ZC3H18, NTNG2, CSF3R, SH2B2, INTS1, NARF, SELPLG, TMEM259, FASN, LILRB3, PDLIM7, CYBA, H2AZ2, THEMIS2, RIN3, SMARCA4, IGFBP7, OSM, ADAMTS10, JUNB, PFKFB4, TYMP, PPP1R9B, GADD45B, CHMP1A, ARF6, SLC43A2, RFX2, APEX1, NPRL3, CDC34, SLC6A8, SLC11A1, FCGR2C, MMP25, SKIC2, AKT2, HLA-G, LTK, UBALD2, EVA1B, SLC2A4RG, DNM2, GATAD1, METTL26, HDLBP, TMEM230, PQBP1, MAPK8IP3, ASPDH, SNRNP70, RPRD2, ZNF276, MRPL38, DYRK1B, SLC15A4, ZFTRAF1, ABCC3, STARD3, DOK3, KIAA0040, ORAI2, JAK3, MINK1, TOX4, OSGIN1, CUL9, CYTH4, NOTCH1, GPR132, MAPKAPK2, ARRB1, TAGLN, STX11, MAP1LC3A, TP53, AGPAT2, R3HDM4, TRMT1, SRRM2, KAZN, OGFR, LMF2, APMAP, SLC25A37, PPP1R14B, SLC6A6, PANX2, SRRT, NUP98, OS9, GPR27, AURKAIP1
Column: mmc7.xlsx-GeneClusters-Burn_GC2

Genes (74): SESN3, RNF14, ANP32B, VTI1B, MAP2K7, UROD, SNX22, ACP1, ITLN1, ST6GALNAC4, NPRL3, MAP4K5, CUL4A, STK11, MRC2, FZR1, TMPRSS5, SPTB, MOSPD1, AIDA, C9orf78, AGPAT3, ISCA1, ST13, GSPT1, TF, ZNF23, SLC6A8, PA2G4, MSI2, TBPL1, ZER1, RLIG1, REXO2, KRT33A, FKBP8, YIPF2, UBE2H, NGRN, RPL35A, MVD, SACK1A, PSMF1, EIF3J, POLR1D, CYB5A, BAG1, PAK4, GIT1, MAPK1, RAD23A, WNK1, GCLC, ALDH5A1, ARHGEF12, TGM2, TRAK2, TBCEL, PCDH1, FURIN, SFRP2, NFIX, FAHD1, OSBP2, PIP4K2A, CISD2, DNAJA4, USP12, RUNDC3A, NUP98, BCL2L13, MBNL3, FKBP1B, CDC34
Column: mmc7.xlsx-GeneClusters-Sepsis_GC1

Genes (375): ZWINT, XPNPEP1, ALG5, OFD1, MESD, MRPL3, SNX30, GRSF1, LRRC47, CDK2AP1, PPA1, FTO, IPO5, CCDC6, PMS1, IBTK, MCUB, PSMG1, MRPL9, COX5A, FBXO5, VPS50, BCL2, PSMA5, PSMG2, GTPBP4, TMEM14B, CD47, LRPPRC, CLIP4, ZMYND11, TRAT1, SNX5, RPL22L1, TMEM9B, MTHFD1, ITM2A, ABHD10, LUC7L2, CD8B, TSC22D1, CITED2, TCEA1, SP4, CCDC88C, DCK, GRK5, GIMAP1, USP14, CPSF6, RFC4, AKR7A2, RARS1, DSTN, SMYD2, RCOR1, ATG4A, FTSJ1, TRERF1, SYNJ2, ZNF706, TSLIG3A, LANCL1, CMPK1, PRDX4, SLC39A10, SKIC8, PRPSAP1, MRPL43, MGA, FBXL4, MRPS35, CEP78, CCDC92, GATAD1, DNAJC2, ISOC1, FH, SLC5A3, TRAPPC2L, EIF3A, CYFIP1, RAB9A, TMPO, FAM162A, STK39, CFAP97, KHSRP, CANX, MYL9, TBC1D9, REPS1, LYAR, SMARCE1, PEBP1, ELP2, UBE2E3, SSB, MTCH2, MDH1, NUDCD2, KIF2A, IDH1, TSPAN9, ELK3, EXOSC8, OTUD4, FEM1B, POLE3, PABIR2, TNRC6C, ENOPH1, NARS1, GMNN, ATF5, H2AX, NAP1L1, TRIAP1, CTCF, IARS1, TMEM184C, MRPS30, C1QBP, METTL26, UTP4, BRIX1, CCT6A, HNRNPR, KIAA1191, DHX15, PURA, HMGA1, NIPAL3, SETD7, TOMM70, UBE2Q2, METTL13, SYNCRIP, NPM1, HADH, PPP1CC, CDC14B, MORC2, YWHAQ, SH3YL1, SCARB2, SUN1, G3BP1, CKAP2, RPF2, FASTKD1, SRPRB, RGS16, ZNF559, OGFOD1, PRPF4, ARMC1, SART3, RACGAP1, THOC2, HPS3, TCEAL8, SLC66A3, ZNF91, UBA2, SLC25A32, TOMM5, MRPS14, ZWILCH, CYCS, WDR6, NUSAP1, HNRNPA1, MTHFR, HNMT, NUP205, STRBP, UMPS, TRIM24, CYB5B, BOLA3, UHRF2, PNMA1, YPEL2, KDM2B, YIF1B, CDC16, BCL11A, PLA2G12A, DDX1, EIF3M, ESF1, POGK, METAP2, GIMAP6, CCNA2, DNMT1, MIF4GD, BUD23, GPN1, MRI1, UBAP2, DNAJC9, TTC19, ARL2BP, AKAP11, SUGT1, EIF2A, CD36, RASSF4, NCOR2, PWP1, PDP1, EIF3E, PCNA, SNRPA1, TRA2B, ABCC3, MTX3, PDIA6, CKS2, RABGAP1L, SRP72, PNO1, ST3GAL5, ARRB1, RRP1B, MPL, NAE1, NOL11, NDUFA8, MFSD8, OPN3, YTHDF2, LACTB2, APEX1, MRPS16, FDX1, SMC4, STARD7, MRPL48, PDHB, DCAF1, NUP62, PLPP5, SLC16A1, TOMM20, CD84, NOP58, MRPL15, DOCK10, R3HDM1, TMEM64, MINPP1, SEC31A, PTDSS1, VMA21, QSER1, GLUD1, CAPN2, KCTD6, ZNF146, LRRC8D, FAM3C, RDH11, MTIF2, PTRH2, CAMTA1, IRF2BP2, NOLC1, ADGRG1, ZNF573, SLC4A7, THRA, C12orf75, ATP10D, EIF3F, GIMAP7, ITGB1, ADSL, HSPA9, EHD4, PPP3CC, CCT4, SMC3, RSL1D1, POP5, RUFY1, NCBP2, NAA15, EPRS1, CCT2, ZNF664, CLPX, CLNS1A, FAM117B, ETFA, NIP7, GLOD4, NUP88, IMMT, PRKACB, RBBP7, NUDT9, SNRPE, DENND4C, GLO1, RPL15, COMMD3, RPS27A, HAUS1, NEK4, CTSO, DHX29, ABCE1, MPRIP, ABCB7, CXCR5, ASF1A, LARS1, ACTL6A, KCTD12, FNIP2, MBD4, TPM1, BCL11B, MPHOSPH10, SEPHS1, NUCKS1, NLRC3, SOX4, NSA2, SLC25A36, GNB5, HLA-DOA, ATIC, AGPAT5, YEATS2, ZNF529, ABCB10, ZNF22, THUMPD3, TIGAR, TACSTD2, MYB, UXS1, SRP68, TNS3, UTP3, PRIM1, IL27RA, HTATSF1, CCNG1, FUNDC1, PTPRA, C5orf22, RAN, GTPBP8, SELENOH, SLC30A1, ZNF275, CSE1L, MRPL16, SF3A3, MRPL36, THAP11, PLEKHA1, METAP1, HNRNPH1, POLR2H, ATAD2, TRAF5, SNRPD1, CDCA7, RUFY3
Column: mmc7.xlsx-GeneClusters-Sepsis_GC2

Genes (340): MCTS1, ZCCHC9, NDUFB5, RBBP8, SIRT1, TRIM4, ZBTB38, RSL24D1, TM9SF3, PDE8A, CHD9, ATP5F1C, PHF6, CLASP2, ARFGEF2, TAF2, COPS2, FBXO8, HACD2, EXOSC3, MBTD1, NUP107, POLR2K, SP3, CCAR1, ECPAS, ZNF326, MRPL47, TMEM161B, GLT8D1, CUL5, NUDT19, ANGEL2, RFK, ZNF140, GOLT1B, ADH5, DRAM2, AGA, NUS1, TMCO1, GET1, TLK1, DNAJC4, THAP1, SNX4, TMED10, YEATS4, GNPAT, ZBED5, OCIAD1, PMPCB, CEPT1, AP3M1, GPD2, RASA1, HIKESHI, EED, KIAA1143, C8orf76, CHM, ATP5PO, WDR11, MRPS10, SIKE1, NDUFA6, RYK, NLK, ANKRD50, CTDSPL2, MRPL32, SS18L2, VPS33A, ZNF770, BTBD7, IKZF5, TSPYL4, SLC30A6, ZNF12, PSMC2, ENY2, HSPA14, ZNF268, ZRANB2, DNAJC21, HMGB1, RBIS, SKA2, MEX3C, ING1, ITGAE, AEBP2, UBP1, ARHGEF3, EIF1AX, GPR137B, SRP19, AASDHPPT, GNPTAB, PSMD14, SRP9, PDLIM5, SLC33A1, PIK3C2A, ZMYM4, PDE6D, CLN5, TDG, TWSG1, ETFDH, PSMD12, HIBCH, RAP1GDS1, COMMD10, RWDD1, AKAP9, GRPEL2, NDFIP1, NIPSNAP2, GOPC, HBEGF, SGPP1, MRPL22, DAAM1, HEATR5B, RBBP4, ATP11C, IGFBP7, PPIL3, APIP, THAP12, ALG6, FBXO45, SUSD3, STYX, UTP18, UCHL3, HPRT1, ACAT1, RALA, VEGFA, LZIC, PUM1, YTHDC2, TRPM7, ATG12, TMEM38B, ZC3H15, RAMAC, ZNHIT3, TMX3, MRPS22, GTF2E1, RNF139, HYCC1, AGGF1, LUC7L3, COMMD8, TMEM126A, USP33, CDC23, USP1, BBLN, LSM5, TSHZ1, RPS27L, DPH3, USO1, SLC25A46, SNX19, MRPS23, NAT1, RNF6, PRPF40A, XPOT, SATB1, COQ5, SNRPG, CCDC43, API5, FAM241A, GABPA, ITPR1, UQCRB, TMX1, KIN, FUBP3, PHC3, TTC14, CCDC82, EPPK1, CASP8AP2, GABPB1, ERLEC1, MTDH, BTBD1, PDS5A, NRAS, RBM17, TMEM106B, LYPLAL1, FPGT, IAH1, NRIP1, PIKFYVE, AQR, ANAPC4, DARS1, PRRC1, TMEM50B, NMT1, PCNP, RIOX2, SLC35A1, FGFR1OP2, DYNC1I2, ACADM, UBE2N, PDE4A, AMIGO2, DCUN1D5, HOOK3, PRMT2, MACF1, TRA2A, CRYZL1, PDHA1, PNRC2, PSMA2, PIGF, NAPG, RABEP1, C6orf120, POLI, RDX, TXNDC9, MCFD2, LLPH, FAM149B1, PHKB, SEC23IP, PRKCA, BDP1, PLEKHA3, UBE2V2, PPP4R3B, PGGT1B, TMEM128, ACTR6, METTL5, ASB1, GON7, COPS8, SOCS4, TMED2, FNTA, ZBTB11, KRR1, GFM2, CNOT7, LRRC40, MTREX, PRPF38A, CRLS1, UNC50, TGDS, KCTD18, VTA1, IARS2, BCAP29, UBE3A, ATP5MG, RPL31, CSTF3, AGPS, BNIP3, VPS37A, NIPAL2, TUBGCP3, TMEM60, ABCD3, DDX46, ARL8B, BTBD3, ZBTB33, OBI1, CPSF2, SMARCA5, NAA20, AMMECR1L, ECHDC1, GUSB, RPL26L1, MRPL1, PLPBP, TNFAIP8, PPP3CB, SNX2, RECQL, PTPRN2, CCDC90B, SPART, COG5, FAM20C, ZDHHC6, SLFN12, PSMD7, ZNF451, SCAI, SLTM, DENR, HPF1, SCAMP1, COX7B, AK3, TBCA, PM20D2, FASTKD3, ATP2C2, RANBP6, MTO1, CPSF3, APP, PER2, TNRC6A, OXR1, REEP3, SLC35B3, SEC23B, GLTP, ATG5, RPS7, JKAMP, FKBP3, NIPSNAP3A, KPNA3, DERA, TBCK, DERL1, SAR1B
Column: mmc7.xlsx-GeneClusters-Sepsis_GC3

Genes (171): LILRA5, KCNQ1, BBX, TAPBP, CPEB3, TENT5A, RARA, GSN, KDM4B, GPAT4, AFF1, DHX34, NUDT16, PGS1, FOSL2, SMAD2, TRIM25, TCHP, ZNF468, ICAM1, TTC17, GSDMD, MBOAT7, EML3, ASTE1, TLE3, ITPK1, ATF7IP, SLC11A1, CHMP1A, ZYG11B, CIMAP1B, PPP1R9B, DGAT2, SNTB2, PRKCI, CXCR1, JAK3, H6PD, LRRC58, AKAP8, ELL, SUSD6, ZNF562, NBEAL2, PARP10, CRK, PANX2, DOK3, AFDN, VDR, RASGRP2, C1RL, ROCK2, TYMP, GK, RABGAP1, TREM1, LIMK2, CHD7, CKLF, ABTB1, RARS2, ETV7, FES, CD40, CDK5R1, SLC15A4, UNKL, PRKCE, OPRL1, CYTH4, TNFRSF10C, ETS2, QTGAL, PPM1K, JUNB, BTG2, DGCR2, GRK2, NDEL1, GCC1, BMPR2, MLLT1, TBC1D5, ZFR, MXD3, NTNG2, TRIM8, SOS2, NSMAF, RBM47, GGPS1, SH3BP2, SNTB1, FOXN3, RAB24, XRRA1, MAML3, IRF1, SELPLG, USPL1, JMJD1C, PPP1R14B, ERGIC1, BAG4, ANPEP, SLC43A2, PTPN1, SECTM1, MIDN, HIPK2, CACNA1E, DLGAP4, TRIM14, GADD45B, ADAM8, CSNK1G2, ZMAT3, DYNC1H1, ATP5MJ, OS9, ARID5A, CSF3R, ADAM19, MEGF6, TMEM165, CSNK1D, NOTCH1, BPTF, NUP214, USP24, IGF1R, FUT7, SOCS1, HRH2, PXN, METRNL, SLC6A6, OGFR, LATS2, IL1RN, IQSEC1, STX11, KIAA0040, DENND3, REC8, TGFA, PKNOX1, AMMECR1, ZNF398, TRAFD1, FFAR2, ARAP3, BORCS7, CALHM6, PTGR3, TSEN34, MEF2D, LTBR, ACTN1, LILRB3, PHF2, POR, MMP25, ACBD3, BRD4, RHBDD2, PREX1, HSPA1L, RFX2
Column: mmc7.xlsx-GeneClusters-Sepsis_GC4

Genes (20): LMNA, DUSP22, DEFB115, CEP131, SCUBE1, PEMT, MUC3A, NKX1-1, SPRY3, KMT2C, CRB2, LDB3, GPRIN2, ADGRB1, EMB, LOC102723475, KIF1A, MUC5B, CASZ1, TPTE
Column: mmc9.xlsx-Signature_fromTcells-Gene

Paper: PMC8822299 (part 2 of 3)
